Paper: PMC5142791 (part 3 of 3)
Source: Rummagene, which extracts columns of genes from supplementary tables. Genes are given as human symbols even where the study used another organism, and not in the table's order.

Column: pone.0167585.s006.xlsx-S2C-Unnamed_16
Genes (506): ABCC5, ABHD14A, ACAA1, ACLY, ACYP2, ADGRG1, ADGRL1, ADRM1, AGO2, AKAP7, ANKRD27, AP1G1, AP3M2, APLP1, APOBEC3C, APOOL, ARF1, ARHGEF3, ARID5B, ARL6IP5, ASAP2, ASF1B, ASPM, ATM, ATP2A2, ATP9A, AUNIP, AURKA, AURKB, B3GALNT1, BCKDHB, BEND5, BIRC5, BLM, BNIP3L, BOP1, BRCA1, BRF2, BTD, BTG2, BTN2A2, BUB1, BUB1B, C1orf35, C8orf33, CACNB3, CAND1, CBFB, CCNA2, CCNB1, CCNB2, CCNE2, CCNF, CCNI, CCT5, CD59, CDC20, CDC25A, CDC25C, CDC45, CDC7, CDCA3, CDCA8, CDK1, CDK2, CDK5R1, CDKN3, CENPA, CENPE, CENPF, CENPI, CENPN, CENPU, CEP152, CEP55, CERS2, CFL1, CHI3L2, CHMP1A, CIAPIN1, CIRBP, CKAP5, CLINT1, CLTC, CNOT2, COG4, COL4A1, COQ9, CP, CPSF6, CPT1A, CSF2RA, CTCF, CTPS1, CTSV, CTTN, CUX1, CX3CR1, CYBRD1, CYC1, CYTH4, DBN1, DBNDD1, DDX23, DDX39A, DDX41, DEPDC1, DGAT1, DHFR, DIXDC1, DNA2, DNASE1, DONSON, DPP3, DSCC1, DTL, DUSP4, E2F8, ECT2, EDC4, EEF1A1, EEF1A2, EIF3B, EIF3G, EIF3L, EIF4B, EIF4EBP1, ELAVL1, ELMO2, ELMO3, ELOVL5, ELOVL6, EPHX2, EPN3, ERAL1, ESPL1, ESRP1, ETHE1, EYA2, EZH2, F3, FA2H, FADD, FAF2, FANCG, FANCI, FBXL6, FBXO5, FBXW4, FEN1, FGF22, FKBP2, FKBP4, FOXD1, FOXM1, FRZB, FUCA1, GALNS, GAPDH, GATAD2A, GBP2, GCLM, GDI1, GGH, GINS1, GINS2, GINS3, GLRX, GNAS, GNAZ, GNG4, GOT2, GPAA1, GPBP1L1, GPRC5A, GRSF1, GSE1, GSTK1, GSTZ1, GTF3C1, GTSE1, GYPC, GZMM, HACL2, HAUS5, HBP1, HDAC6, HELLS, HEY2, HGH1, HJURP, HLA-DPA1, HLA-DPB1, HLF, HMGCR, HMMR, HSF1, HSPA9, HSPB1, IFT46, IGBP1, IL27RA, IMP3, IMPDH1, IMPDH2, INPP1, INSIG1, IPO9, IRAG2, ISCU, ISYNA1, ITM2B, ITPR1, ITPR3, JAK1, JMJD4, JMJD6, JPT1, KATNB1, KCNMA1, KIF11, KIF13B, KIF14, KIF15, KIF18A, KIF18B, KIF20A, KIF2C, KIF4A, KNTC1, KPNA2, KYAT3, LACTB2, LARP1, LMNB1, LONP1, LPAR6, LRIG1, LRP8, LRRC59, LSM1, MAD2L1, MAGEA1, MAP9, MARCHF8, MBOAT7, MCM10, MCM4, MCM6, MCM7, MED14, MEF2C, MELK, MKI67, MLF1, MORF4L2, MRM2, MTERF3, MYBL1, MYBL2, MYBPC1, N4BP3, NAT10, NCAPG, NCAPG2, NCAPH, NEIL3, NEK2, NEMP1, NKAIN1, NKIRAS2, NKTR, NLRP1, NME8, NOL6, NOP53, NSD2, NSF, NUP107, NUP160, NUSAP1, OGFRL1, OIP5, OPA1, OR2B6, OSGIN2, PARP2, PARP3, PBK, PCLAF, PCNA, PDE4B, PDGFB, PDHX, PDK3, PDSS1, PFDN5, PFKP, PHF3, PHLDA2, PIEZO1, PIK3IP1, PIK3R1, PIMREG, PIP4K2C, PIR, PKMYT1, PLAAT1, PLCL2, PLEKHS1, PLK1, PLOD3, PMM2, PNMA2, PNRC1, POLE2, POLQ, POLR2C, PPDPF, PPFIA1, PPP3CC, PRC1, PRDM4, PRPF31, PSMC3IP, PSMD11, PSMD2, PTDSS1, PTK2, PTP4A3, PTTG1, PUF60, PUS3, PWP2, PYCARD, PYCR1, PYCR3, PYY, RACGAP1, RAD51, RAD51AP1, RAD54B, RAD54L, RAE1, RANBP10, RANBP17, RECQL4, REEP4, RERGL, RFC4, RFC5, RGS10, RMI1, RNASEH1, RNF24, RNFT2, RPL10, RPL10L, RPL11, RPL12, RPL13A, RPL14, RPL24, RPL29, RPL3, RPL35A, RPL36, RPL4, RPL5, RPL6, RPLP1, RPS12, RPS16, RPS24, RPS25, RPS28, RPS4X, RPS6, RPS7, RPS8, RRM2, RSL1D1, RUSC1, RWDD2B, SCNN1B, SCRIB, SDHD, SDS, SEC61A2, SELENOP, SENP5, SERPINA1, SETD1B, SF3B3, SF3B4, SHCBP1, SIGLEC15, SIX1, SIX2, SKA1, SLC19A1, SLC26A3, SLC35B1, SLC35D2, SLC35E3, SLC36A1, SLC38A7, SLC4A2, SLC4A8, SLC52A2, SLC6A1, SLC7A5, SLC7A6, SMC1A, SMC2, SMC4, SNRPA1, SNX5, SORBS2, SORL1, SPAG5, SPATA20, SPC25, SPDL1, SQLE, SRSF8, STAMBPL1, STARD13, STAU2, STIL, STMN1, STX1A, SUCLG2, SYNGR3, SYNJ2, TACC3, TAF12, TAF4, TASL, TBC1D31, TCP11L1, THAP4, THEM6, THYN1, TIMELESS, TK1, TM9SF4, TMEM106C, TMEM132A, TMEM208, TMPO, TMPRSS3, TNFRSF11B, TNFRSF14, TNFSF14, TNRC6B, TOMM70, TOP2A, TOP6BL, TOPBP1, TPI1, TPT1, TPX2, TRAPPC9, TRIM24, TRIP13, TRIP6, TROAP, TTC13, TTC38, TTK, TUBA1B, TUBA1C, TXNRD1, TYMS, U2AF2, UBAP2, UBAP2L, UBB, UBE2C, UBE2S, UCHL1, USP10, VCP, VPS35, VPS37C, VPS41, VPS4A, VPS8, WARS2, WASHC5, WIPF2, XYLT1, YIF1A, YIPF1, YIPF6, YTHDF1, YWHAZ, ZBTB10, ZC3H3, ZFP36L2, ZMYND8, ZNF217, ZNF227, ZNF34, ZWINT

Column: pone.0167585.s006.xlsx-S2D-Unnamed_2
Genes (312): ABCC5, ACSF2, ACTR3, ADGRG1, AGO2, ANP32E, AP1G1, AQP1, ASPM, ATP2A2, ATP6V1C1, AURKA, AURKB, BIRC5, BLM, BORA, BRCA1, BTD, BUB1, BUB1B, C3, CAST, CBX3, CCNA2, CCNB1, CCNB2, CCNE1, CCNE2, CCNF, CCT5, CDC20, CDC25A, CDC25C, CDC45, CDC6, CDC7, CDCA3, CDCA8, CDK1, CDKN3, CDT1, CENPA, CENPE, CENPF, CENPI, CENPN, CENPU, CEP55, CFL1, CHEK1, CHMP1A, CIAO2B, CIAPIN1, CIRBP, CKAP2, CKAP5, CKS2, CLU, CMC2, COQ9, CRCP, CSE1L, CTPS1, CTPS2, CTSV, CX3CR1, CXCL12, CXCL13, CYCS, DBF4, DCUN1D4, DDX27, DDX39A, DEPDC1, DHCR7, DHTKD1, DKC1, DLG3, DLGAP5, DNA2, DNAJC9, DNMT3B, DSCC1, DTL, E2F8, ECT2, EDC4, EGLN1, EIF3G, EIF4B, ELMO3, ELN, ELOVL6, ENPP2, EPN3, ESPL1, ESRP1, ESRP2, EZH2, FANCA, FANCI, FBXO28, FBXO5, FCER1A, FEN1, FERRY3, FMOD, FOXM1, GABPB1, GAPDH, GAS7, GATAD2A, GGCT, GGH, GINS1, GINS2, GMFB, GPBP1L1, GPSM2, GTF2H4, GTPBP4, GTSE1, GYPC, H2AX, H4C8, HELLS, HJURP, HLA-DMA, HLA-DPA1, HLA-DPB1, HLA-DRA, HMMR, HNRNPAB, HSP90AA1, HSPD1, HTATSF1, IDH3A, IGF1, IL16, IPO9, ITCH, JMJD6, KATNB1, KIF11, KIF14, KIF15, KIF18A, KIF18B, KIF20A, KIF23, KIF2C, KIF4A, KLHDC4, KLHL7, KNTC1, KYAT3, LAPTM4B, LARP4B, LMNB1, LPAR1, LRIG1, LRP8, MAD2L1, MARCHF6, MBD5, MCAM, MCM10, MCM2, MCM4, MCM6, MED14, MEF2C, MELK, MFN1, MIS18A, MKI67, MLLT11, MN1, MNAT1, MON1B, MYBL2, N4BP2L1, NCAPG, NCAPG2, NCAPH, NDC80, NEIL3, NEK2, NKIRAS2, NMU, NUP62, NUSAP1, OIP5, PAK2, PARP2, PBK, PCLAF, PDE1A, PDSS1, PEX13, PIMREG, PINK1, PIR, PLAAT1, PLK1, PLK4, PLP2, PNP, PNRC1, POLE2, POLQ, POLR2D, POLR2H, PPIA, PRC1, PRPF31, PSRC1, PTP4A2, PTTG1, PUM3, RAC1, RACGAP1, RAD51, RAD51AP1, RAD54B, RALA, RALGPS1, RECQL4, REEP4, RFC4, RFWD3, RNASEH1, RNASEH2A, RPL10, RPL13A, RPL14, RPL22, RPL3, RPL5, RPL9, RPS28, RPS6, RPS8, RRM2, RRP15, RSRC1, SDHD, SEC61A2, SESN1, SF3B3, SHCBP1, SKP2, SLC52A2, SLC68A1, SLC7A5, SMC1A, SMC2, SMC4, SNRPA1, SPAG5, SPC25, SPDL1, SPG7, SQLE, SRPK1, STAU1, STEAP1, STIL, STK26, STMN1, STX18, STX1A, STX3, TACC3, TFAM, TGFB3, TGFBR2, TIMELESS, TK1, TMEM208, TMEM97, TNFRSF14, TOMM70, TOP2A, TPI1, TPSAB1, TPSB2, TPT1, TPX2, TREM1, TRIP13, TROAP, TSPAN4, TTK, TTLL7, TUBA1B, TUBA1C, TXNIP, TXNRD1, UBA2, UBAP2, UBE2C, UBE2S, UCHL5, USP10, VARS1, WIPF2, XPO1, YIPF6, ZC3H15, ZDHHC13, ZWINT

Column: pone.0167585.s006.xlsx-S2D-Unnamed_12
Genes (230): ABCC5, ACLY, ADGRG1, AGO2, ANKRD27, AP1G1, APLP1, ASF1B, ASPM, ATM, AURKA, AURKB, BIRC5, BLM, BTD, BTG2, BUB1, BUB1B, C1orf35, CCNA2, CCNB1, CCNB2, CCNE2, CCNF, CCNI, CCT5, CDC20, CDC25A, CDC25C, CDC45, CDCA3, CDCA8, CDK1, CDKN3, CENPA, CENPE, CENPF, CENPI, CENPN, CENPU, CEP55, CFL1, CHMP1A, CIRBP, CKAP5, COG4, COQ9, CPT1A, CTSV, CX3CR1, DBN1, DDX39A, DEPDC1, DHFR, DIXDC1, DSCC1, DTL, E2F8, ECT2, EDC4, EEF1A1, EEF1A2, EIF4B, ELAVL1, ELOVL6, EPHX2, EPN3, ESPL1, EZH2, FA2H, FADD, FAF2, FANCI, FBXO5, FBXW4, FEN1, FKBP4, FOXM1, FRZB, GAPDH, GINS1, GINS2, GINS3, GPAA1, GPBP1L1, GPRC5A, GSE1, GTSE1, GYPC, HACL2, HDAC6, HELLS, HJURP, HLA-DPB1, HMMR, HSF1, IFT46, IL27RA, INSIG1, IPO9, ISCU, JAK1, JMJD4, JMJD6, JPT1, KIF11, KIF14, KIF15, KIF18A, KIF18B, KIF20A, KIF2C, KIF4A, KPNA2, LARP1, LMNB1, LRIG1, MAD2L1, MARCHF8, MCM10, MCM4, MCM6, MCM7, MEF2C, MELK, MKI67, MRM2, MYBL2, MYBPC1, NCAPG, NCAPH, NEIL3, NEK2, NKIRAS2, NLRP1, NSD2, NUSAP1, OIP5, PARP2, PBK, PCLAF, PCNA, PDSS1, PFDN5, PHLDA2, PIMREG, PIR, PLAAT1, PLCL2, PLEKHS1, PLK1, PNRC1, PRC1, PSMC3IP, PSMD11, PSMD2, PTTG1, PUF60, PYCR3, RACGAP1, RAD51, RAD54L, RECQL4, RFC4, RGS10, RNASEH1, RPL10, RPL11, RPL12, RPL13A, RPL14, RPL24, RPL29, RPL3, RPL5, RPL6, RPS24, RPS25, RPS28, RPS4X, RPS6, RPS8, RRM2, RSL1D1, SCNN1B, SCRIB, SDS, SF3B3, SHCBP1, SIX1, SKA1, SLC19A1, SLC35D2, SLC52A2, SPAG5, SPC25, SPDL1, SQLE, STIL, STMN1, STX1A, TACC3, TASL, THYN1, TIMELESS, TK1, TMEM132A, TMEM208, TMPO, TOMM70, TOP2A, TPX2, TRAPPC9, TRIP13, TROAP, TTK, TYMS, UBAP2, UBAP2L, UBB, UBE2C, USP10, VPS35, VPS41, VPS8, WIPF2, YTHDF1, ZFP36L2, ZNF227, ZWINT
